Paper: PMC8546060
Source: Rummagene, which extracts columns of genes from supplementary tables. Genes are given as human symbols even where the study used another organism, and not in the table's order.

Column: 41467_2021_26496_MOESM14_ESM.xlsx-Figure_3a-Unnamed_0
Genes (7): ATP2A2, CASQ2, GJA1, HCN4, KCNJ2, RYR2, SCN5A

Column: 41467_2021_26496_MOESM14_ESM.xlsx-Figure_5a-Unnamed_1; 41467_2021_26496_MOESM14_ESM.xlsx-Figure_5d-Unnamed_1
Genes (23): ACTA2, ADCY5, ADRB1, ATP2A2, CASQ2, CCNB1, GJA1, GNAS, HCN4, HOPX, KCNJ2, MKI67, MYH6, MYH7, MYL2, MYL7, NPPA, NPPB, RYR2, SCN5A, TNNI1, TNNI3, TNNT2

Column: 41467_2021_26496_MOESM14_ESM.xlsx-Figure_5c-Unnamed_1
Genes (18): CCNA2, CCNB1, CDK1, CDK2, CDKN1A, CDKN2B, FOXM1, MAD2L1, MCM2, MCM3, MCM4, MCM5, MCM6, MCM7, MKI67, MYBL2, PCNA, PLK1
